Paper: PMC10541912
Gene lists read by software from the paper's tables and supplementary files (Rummagene). Names were converted to human gene symbols, whatever the organism studied; row order is not kept.

Column: 41523_2023_582_MOESM4_ESM.xlsx-3a_Promoter-targeted_genes-Supplementary_Table_3a_Promoter-targeted_genes_by_WT_and_mutant_p53_proteins
Caption: genes of WT p53 and bound to alternative genes (Fig. 6a and Supplementary Table **3a**)  Supplmentary Table 3
Genes (1490): AARSD1 ABCA1 ABCA7 ABCA8 ABCB9 ABCC3 ABCD4 ABL2 ABLIM3 ABR ACAD10 ACBD3 ACOX2 ACSL6 ACSM5 ACTG1 ACTN2 ADAM15 ADAM33 ADAMTS19 ADAMTSL4 ADAP2 ADCK5 ADCY8 ADGRB1 ADGRG3 ADGRL1 ADGRV1 ADORA1 AFMID AFTPH AGAP3 AGAP4 AGAP5 AGO2 AHCY AHNAK2 AIFM1 AJM1 AKAP8 AKAP8L AKT1 AKT2 AKT3 ALDH7A1 ALG8 ALKBH7 ALX4 AMDHD2 ANAPC2 ANGPTL8 ANKHD1 ANKLE2 ANKRD11 ANKRD18B ANKRD30BL ANKRD35 ANKRD46 ANO1 ANP32E ANXA9 AP1M1 AP3D1 AP3S2 AP5S1 APC2 APH1A APMAP APOBEC3F APOC2 AQP3 ARAP3 ARF1 ARFGAP2 ARFRP1 ARHGAP30 ARHGAP33 ARHGAP39 ARHGEF2 ARHGEF35 ARHGEF37 ARHGEF5 ARMC7 ARMH1 ARTN ASH1L ATF3 ATG13 ATG4D ATP1A2 ATP2B4 ATP2C2 ATP9B ATPAF2 ATXN7L3 AXDND1 AXIN2 B4GALT7 BACE2 BAIAP2 BANP BATF3 BBS1 BCAN BCL2L11 BCL6 BCL9 BCL9L BEGAIN BGLAP BHLHE41 BLACAT1 BLCAP BMP7 BNIP1 BOLA2B BPIFA2 BPIFB1 BRD3OS BRF1 BRINP3 BST1 BTNL8 C10orf90 C12orf56 C15orf62 C17orf75 C19orf25 C1QL2 C1QTNF1 C1S C1orf115 C1orf167 C1orf35 C1orf56 C2CD2L C2CD4C C2orf68 C5orf24 C7 CAAP1 CAB39L CACFD1 CACNA1I CACTIN CADM3 CALCA CALR CAMK2A CAMK2G CANX CAPN1 CAPN15 CAPN2 CARD19 CARHSP1 CARS2 CASP3 CASP6 CASTOR2 CASZ1 CATSPERT CBFA2T2 CC2D1A CCDC166 CCDC183 CCDC200 CCDC30 CCDC50 CCDC69 CCDC74A CCDC88C CCDC9B CCNC CCND1 CCNI CCNL2 CCT3 CCZ1 CCZ1B CD151 CD2 CD247 CD38 CD79B CD93 CDC25A CDC25B CDC34 CDC42BPA CDC42BPG CDC42SE1 CDC42SE2 CDH22 CDHR2 CDK18 CDKN1A CDON CDSN CELF3 CENPL CENPN CEP104 CEP170 CEP95 CFAP119 CFAP157 CFAP251 CFAP97D2 CFHR5 CGN CHCHD4 CHD4 CHGB CHI3L1 CHIT1 CHLSN CHMP1A CHMP6 CHRM3 CHRNB2 CHST3 CIRBP CISH CKAP2 CKS1B CLASRP CLCNKA CLCNKB CLDN11 CLDN5 CLEC18C CLEC3B CLK2 CLPTM1 CLPTM1L CLTB CLTCL1 CNDP2 CNTN2 COG3 COL23A1 COL5A1 COL9A3 COLGALT1 COMMD5 COMP COQ10B COQ6 COQ8A CORO2A CORO7 COX18 CPD CPNE1 CPNE7 CPSF4 CPT1C CR1 CRABP2 CREBRF CROCC CRTC1 CSF2 CSNK1G2 CSNK2A1 CSRP1 CT45A1 CT45A2 CT45A6 CT47A12 CTAGE15 CTCF CTNNA1 CTSE CXXC5 CXorf58 CYC1 CYFIP1 CYFIP2 CYP26A1 CYSTM1 CYTH3 CYTH4 DAGLB DAP3 DAZAP1 DBI DBNDD1 DCDC2 DCST2 DCTN4 DCXR DDB2 DDHD1 DDRGK1 DDX19A DDX27 DDX51 DDX54 DDX59 DEAF1 DEFB107B DEFB118 DEGS1 DENND1A DENND1B DENND1C DENND3 DENND4B DERA DESI2 DGAT1 DGKD DHPS DHRS11 DHX16 DHX32 DHX37 DISC1 DLGAP2 DLGAP4 DMKN DNA2 DNAH3 DNAH7 DNAJB12 DNAJB6 DNAJC18 DNAJC28 DNAJC4 DOK3 DPF1 DPH6 DPH7 DPP9 DPYS DPYSL3 DROSHA DTX2 DUS1L DUS3L DUSP1 DUX4 DYRK2 DYRK3 DZIP1 E2F1 ECSIT EDARADD EDC4 EEF1D EEF1E1 EFCAB8 EFNA1 EFNA3 EGR1 EHBP1L1 EHD1 EHMT1 EIF1 EIF2B3 EIF2D EIF4E1B EIF4E2 EIF6 ELF3 ELOVL5 EML1 EML2 ENAH ENO4 ENOPH1 ENTPD3 ENTPD6 ENTREP3 EOGT EPHX1 EPPK1 EPRS1 ERCC1 ERCC2 ESRP2 ETF1 ETFA ETHE1 ETNK2 EVL EXOSC10 EXOSC4 EXPH5 EYA2 F11R F12 F2R FAABTP FAF2 FAHD2B FAM110A FAM111A FAM13B FAM156A FAM177A1 FAM193B FAM234A FAM25C FAM86B1 FAM86B2 FAM90A11 FAM90A12 FANCA FANCG FARP2 FASTK FAT2 FBLN1 FBLN7 FBXL16 FBXL2 FBXL6 FBXO16 FBXO21 FBXO6 FBXW2 FCGR1A FCGR3A FCHO1 FCHO2 FCRL1 FCRL3 FEZF1 FFAR2 FGF4 FGFR1 FGFRL1 FKBP3 FKBP9 FLAD1 FLII FLNA FLRT2 FLT4 FLVCR1 FLYWCH1 FNIP2 FOXK2 FOXM1 FOXN3 FSAF1 FSCN1 FSTL4 FUBP3 FUS FUZ FXR1 FXYD4 FZR1 G3BP1 GABPB2 GADD45G GAGE1 GAGE12B GAGE12C GAGE12D GAGE12E GAGE12F GAGE12G GAGE12H GAGE12J GAGE13 GAGE2A GALK1 GALNT2 GALNT3 GALNTL5 GAPDHS GAPVD1 GARRE1 GAS6 GATA2 GATAD2B GCN1 GFPT2 GFUS GGA1 GIMAP8 GJC2 GLG1 GLI4 GLMP GLRA1 GLUL GMEB2 GNA15 GNAI2 GNAO1 GNAS GNAT1 GNB5 GOLGA6A GOLGA6B GOLGA6L1 GOLGA6L22 GOLGA6L25 GOLGA6L26 GOLGA6L4 GOLGA8F GOLGA8G GOLGA8J GOLGA8N GOLGA8Q GOLGA8S GON4L GPHRB GPR161 GPR20 GPR35 GPR37L1 GPT GPT2 GRHL3 GRIK2 GRIN1 GRK1 GRK2 GRK7 GRM6 GRSF1 GSDMD GSKIP GSTA3 GSTT2 GSTT2B GTF2I GTF2IRD1 GTF3C1 GTF3C2 GTF3C6 GUK1 H2AC16 H2BC18 H2BC26 H3-4 H3C14 HAPLN2 HARS1 HCN3 HDAC4 HDGF HEATR3 HEBP1 HELZ2 HERC2 HES2 HHEX HIP1R HK1 HK3 HLA-DMA HLA-DMB HLA-E HLX HM13 HMG20B HNRNPU HOMER1 HOMER2 HOXB7 HPN HPS1 HSD17B12 HSF1 HSPA12B HSPA1L HSPD1 HSPG2 HTR3B HTT HYOU1 IBA57 IFNAR2 IFT172 IFT38 IFT52 IGF1R IGFN1 IL15 IL17B IL19 IL20RB IL2RB IL4R IL6R ILRUN INAVA INPPL1 INTS3 IQANK1 IQGAP1 IQGAP3 IQSEC2 IRF2BP2 IRS1 IRX1 ISG20 ISM1 ITCH ITGA7 ITGB2 ITGB3BP ITLN1 JADE2 JPH2 JRK KALRN KANK3 KANSL2 KANSL3 KARS1 KAT14 KAT6A KCNB1 KCNIP1 KCNJ10 KCNJ11 KCNK1 KCNN3 KCNQ1 KCNQ2 KDM3B KEAP1 KIAA0040 KIAA0586 KIAA1614 KIF26B KIF3A KIFC2 KLC1 KLC3 KLF5 KLHDC2 KLHDC8A KLHDC9 KLHL11 KLHL15 KLHL22 KLHL26 KMT2C KNL1 KNOP1 KRT80 LAD1 LAIR1 LAMA1 LAMA5 LAMB1 LARP1 LARS1 LARS2 LAT2 LAX1 LDLR LDOC1 LEMD1 LGR6 LHFPL5 LHPP LHX4 LHX9 LILRB3 LIME1 LIMS2 LITAF LLGL2 LMNA LMNB1 LMNB2 LMO1 LMOD1 LOC124904411 LONP1 LPA LPCAT3 LPXN LRBA LRP1 LRRC24 LRRC27 LRRC28 LRRC47 LRRC57 LSP1 LTB4R LTC4S LUC7L3 LY6D LY6E LY6K LYSMD1 LZTFL1 MACROH2A1 MAD1L1 MADD MAFF MAK16 MAML1 MAN1B1 MAP2K1 MAP2K3 MAP3K13 MAP3K21 MAP4K1 MAPK8IP3 MAPK9 MAPKAPK2 MARCHF2 MARK2 MATN4 MAU2 MBD1 MCC MCIDAS MCMDC2 MECR MED15 MED16 MEF2D MEI1 MET METTL13 MFNG MFSD11 MFSD12 MGAT4B MICAL1 MICAL3 MID1IP1 MIDN MIER2 MINDY1 MISP3 MIXL1 MLH1 MLPH MMAA MNT MOB3A MOV10L1 MPP2 MRAS MRNIP MROH1 MROH5 MROH6 MROH8 MRPL55 MS4A2 MSRB1 MSTO1 MSX1 MT1F MTA1 MTCL2 MTG1 MTG2 MTMR4 MTSS1 MUC1 MUC2 MUC6 MXD3 MXD4 MYBPC1 MYBPH MYCBP2 MYL6 MYO5A MYO5B MYO7A MYO9A MYO9B MYRF MZT2A NARS1 NAV1 NBPF1 NBPF11 NBPF12 NBPF19 NBPF9 NCAPG2 NCAPH2 NCBP3 NCF4 NCKAP5 NCOR2 NDRG1 NDST1 NDST2 NDUFAF1 NDUFS2 NDUFS7 NECAB3 NEK3 NENF NES NFASC NFE2 NFE2L2 NFE2L3 NFIC NFKB2 NGEF NHERF2 NHLH1 NID1 NINL NMT1 NOB1 NOC4L NOL4L NOMO1 NOMO3 NOTCH1 NOTCH2NLA NPC1 NPHS1 NPIPA1 NPIPA5 NPIPA9 NPIPB12 NPIPB13 NPIPB15 NPIPB4 NPIPB5 NPIPB9 NPR1 NPRL3 NR1I3 NRN1L NRXN3 NSD1 NTN1 NTRK1 NUP93 NVL OAZ3 OBSCN OBSL1 OCEL1 ODF1 OGFOD3 OGFRL1 OGG1 OLFM1 OPTN OR10Q1 OR11H4 OR11L1 OR2G6 OR2T7 OR2W3 OR6K6 ORC6 ORM1 OSBPL2 OSBPL9 OSCP1 OTOP2 OXT P2RX3 P4HA2 P4HB PABPC1 PABPC1L PACC1 PAK4 PALLD PANK3 PAPLN PAQR6 PARD6A PARP1 PARP10 PAX9 PAXBP1 PBX1 PC PCBD2 PCDHA7 PCDHAC1 PCDHB3 PCDHGA6 PCK1 PCMTD2 PCNX2 PCSK4 PDCD7 PDCL PDE6A PDE6G PDGFB PDGFRB PDIK1L PDK2 PDPR PDXDC1 PDZK1IP1 PEDS1-UBE2V1 PER3 PEX16 PEX19 PEX39 PFDN2 PFKFB4 PGA3 PGA4 PGA5 PGLYRP3 PHAX PHLDA2 PHLDA3 PHTF1 PIERCE1 PIEZO1 PIGG PIGQ PIGT PIM3 PIN4 PIP5K1C PITX1 PKM PKP3 PLA2G3 PLCG1 PLCXD1 PLD3 PLD5 PLEC PLEK2 PLEKHA6 PLEKHG1 PLEKHG3 PLEKHM1 PLOD1 PLXNA1 PLXNA2 PLXNB1 PNPLA6 POLE POLG2 POLN POLR3E POLRMT PON1 POTEG POU6F2 PPAN PPARD PPFIA1 PPFIA4 PPIL2 PPP1R14C PPP1R16A PPP1R9B PPP2R3B PRCC PRELID1 PRELID2 PRKCZ PRKRIP1 PRPF8 PRR16 PRR20B PRR20C PRR20D PRR20E PRRC2C PSCA PSEN2 PSMB6 PSMD1 PSMD12 PSMD4 PTBP1 PTDSS2 PTGIR PTGIS PTMA PTOV1 PTP4A3 PTPN6 PTPN7 PTPRE PTPRF PUF60 PXYLP1 PYCR3 QRICH2 R3HCC1 RAB11FIP3 RAB11FIP4 RAB24 RAB25 RAB3A RAB3GAP1 RAB3IP RAB40C RAB5IF RAB6A RABIF RAD21L1 RAD50 RAD9A RALGDS RANBP3 RAP2B RASA4 RASA4B RASD1 RASGRP4 RASSF2 RASSF5 RASSF8 RBL1 RBM22 RBM39 RBM4 RBMS3 RBPJL RC3H1 RCOR3 RDH10 REEP2 REPS1 RETREG3 RFTN2 RFX1 RGS22 RGS3 RHBDD1 RHBDF2 RHBG RHEX RHOD RHOH RILPL1 RIPOR3 RMDN2 RMND5B RNASEL RNF115 RNF128 RNF130 RNF141 RNF187 RNF212 RNF213 RNF220 RNF227 RNF40 RNPEP RNPS1 RORC RPL18A RPS19 RPS2 RPS27L RPS5 RPS6KA1 RPS6KA2 RPS6KC1 RRM2B RSPH14 RSPH6A RTEL1 RTF2 RTL10 RUMY2 RUMY3 RUNDC3B RUSC1 RUVBL2 RXRB RYR3 S100A1 S100A10 S100A16 S100A2 S1PR4 SACK1A SAG SAGE1 SAMD10 SAMD11 SAMD4B SAMHD1 SAR1B SARDH SART1 SBF1 SBNO2 SCAMP3 SCARB1 SCFD1 SCNN1B SCRIB SCTR SCX SCYGR5 SDCCAG8 SEC23A SEC31A SEL1L3 SEMA4D SEMA6C SEPTIN2 SEPTIN9 SERGEF SERINC3 SETDB1 SGSH SGTA SH2B1 SH2D3C SH3BP5L SH3PXD2B SH3RF1 SH3TC1 SHARPIN SHE SHISA4 SHISA5 SHKBP1 SHTN1 SIL1 SIM2 SIRT2 SIT1 SLA SLAMF8 SLC12A5 SLC12A6 SLC12A9 SLC15A2 SLC17A9 SLC22A4 SLC22A5 SLC25A16 SLC25A20 SLC25A22 SLC25A30 SLC26A9 SLC27A3 SLC2A11 SLC2A4RG SLC30A5 SLC34A1 SLC35E2B SLC35H1 SLC36A1 SLC37A4 SLC41A1 SLC45A3 SLC4A2 SLC4A9 SLC50A1 SLC52A2 SLC52A3 SLC60A1 SLC66A3 SLC7A9 SLC9A8 SLCO1A2 SLF1 SLURP2 SLX1A SLX1B SLX4 SMARCA4 SMARCC2 SMC4 SMG5 SMG7 SMIM44 SMIM7 SMOX SMYD3 SMYD5 SNAI1 SNAI2 SNAP47 SNRNP25 SNX14 SNX21 SNX29 SNX4 SOCS4 SORBS2 SORBS3 SOX13 SP140L SPATA17 SPATA31C2 SPDYE10 SPDYE2 SPDYE2B SPECC1L SPG7 SPIDR SPIRE1 SPMIP10 SPOUT1 SPRTN SPTAN1 SQSTM1 SRC SRGAP2 SRGAP2B SRGAP2C SRP14 SRP72 SS18L1 SSBP2 SSBP3 ST13 ST3GAL1 ST3GAL3 ST6GALNAC6 STARD3 STARD7 STC2 STING1 STK10 STMN3 STRA6 STXBP2 SUGP1 SUPT3H SURF2 SUSD4 SWT1 SYNE4 SYNJ2 SYNPO SYT1 SYT15 SYT2 SYT8 SYTL1 SYVN1 SZRD1 TAB1 TADA2A TAF11L10 TAF11L3 TAF11L4 TAF11L5 TAF11L6 TAF11L7 TAF11L8 TAF11L9 TAF2 TAF4 TAGLN2 TAS1R3 TASP1 TATDN1 TATDN3 TBC1D22A TBC1D32 TBC1D3F TBC1D3H TBC1D3K TBC1D4 TBC1D5 TBC1D8 TBC1D9B TBCE TBL1X TBX6 TCAIM TCF23 TCF4 TCF7 TEKT2 TEPSIN TESMIN TEX15 TEX26 TEX35 TFAP2A TGFB1 TGFBI TGM5 THAP4 THBD THBS3 THOC1 THOC3 THSD1 TIFA TIMM29 TIMM44 TIMM50 TLK1 TLX3 TM7SF3 TMEM109 TMEM120B TMEM141 TMEM179B TMEM18 TMEM183A TMEM184A TMEM221 TMEM230 TMEM247 TMEM259 TMEM40 TMEM63A TMEM9 TMIE TMOD4 TNIP1 TNNI1 TNNI2 TNNT2 TNPO2 TOB1 TOLLIP TOMM34 TOP1MT TOR3A TP53 TP53INP2 TPCN1 TPI1 TPM2 TPM3 TPRA1 TPST2 TPTE TRANK1 TRAPPC11 TRAPPC12 TRAPPC9 TRIB1 TRIM11 TRIM16 TRIM3 TRIM36 TRIM41 TRIM52 TRIM58 TRIM65 TRIM73 TRMT61B TRNT1 TSG101 TSHZ1 TSNAX TSPAN14 TSPAN9 TSTD2 TTC24 TTC3 TTLL13 TTYH1 TUBB8 TUFT1 TXLNG TXNDC15 UBAP2 UBE2D2 UBE2Q1 UBTD2 UBXN2B UBXN8 UCKL1 UMODL1 UNKL UQCC1 UQCR10 USHBP1 USP17L11 USP17L13 USP17L15 USP17L17 USP17L18 USP17L19 USP17L20 USP17L21 USP17L22 USP17L24 USP17L25 USP17L26 USP17L29 USP17L30 USP20 USP33 USP34 USP37 USP50 UVSSA VAMP1 VANGL1 VANGL2 VASH2 VAX2 VHL VILL VPS16 VPS36 VPS53 VRK3 VXN WBP2NL WDR26 WDR27 WDR64 WDR72 WDR81 WDR97 WEE1 WNK1 WNT4 WNT5A WNT9A WWC3 WWOX XAGE1A XAGE1B XCL1 YLPM1 YWHAB YWHAZ ZBTB17 ZBTB38 ZBTB44 ZBTB45 ZBTB46 ZC3H11A ZC3H12A ZC3H18 ZC3H3 ZC3H7A ZFAND5 ZFAT ZFP41 ZMYND8 ZNF124 ZNF133 ZNF143 ZNF250 ZNF28 ZNF281 ZNF282 ZNF337 ZNF354A ZNF41 ZNF425 ZNF496 ZNF517 ZNF528 ZNF552 ZNF554 ZNF587 ZNF593OS ZNF595 ZNF611 ZNF638 ZNF641 ZNF670 ZNF672 ZNF678 ZNF681 ZNF687 ZNF7 ZNF707 ZNF713 ZNF76 ZNF783 ZNG1C ZNG1E ZNG1F ZNHIT3 ZRANB3 ZSCAN25

Column: 41523_2023_582_MOESM4_ESM.xlsx-3a_Promoter-targeted_genes-Unnamed_1
Caption: genes of WT p53 and bound to alternative genes (Fig. 6a and Supplementary Table **3a**)  Supplmentary Table 3
Genes (1486): AARSD1 ABCA1 ABCA7 ABCA8 ABCB9 ABCC3 ABCD4 ABL2 ABLIM3 ABR ACAD10 ACBD3 ACOX2 ACSL6 ACSM5 ACTG1 ACTN2 ADAM15 ADAM33 ADAMTS19 ADAMTSL4 ADAP2 ADCK5 ADCY8 ADGRB1 ADGRG3 ADGRL1 ADGRV1 ADORA1 AFMID AFTPH AGAP3 AGAP4 AGAP5 AGO2 AHCY AHNAK2 AIFM1 AJM1 AKAP8 AKAP8L AKT1 AKT2 AKT3 ALDH7A1 ALG8 ALKBH7 ALX4 AMDHD2 ANAPC2 ANGPTL8 ANKHD1 ANKLE2 ANKRD11 ANKRD18B ANKRD30BL ANKRD35 ANKRD46 ANO1 ANP32E ANXA9 AP1M1 AP3D1 AP3S2 AP5S1 APC2 APH1A APMAP APOBEC3F APOC2 AQP3 ARAP3 ARF1 ARFGAP2 ARFRP1 ARHGAP30 ARHGAP33 ARHGAP39 ARHGEF2 ARHGEF35 ARHGEF37 ARHGEF5 ARMC7 ARMH1 ARTN ASH1L ATF3 ATG13 ATG4D ATP1A2 ATP2B4 ATP2C2 ATP9B ATPAF2 ATXN7L3 AXDND1 AXIN2 B4GALT7 BACE2 BAIAP2 BANP BATF3 BBS1 BCAN BCL2L11 BCL6 BCL9 BCL9L BEGAIN BGLAP BHLHE41 BLACAT1 BLCAP BMP7 BNIP1 BOLA2B BPIFA2 BPIFB1 BRD3OS BRF1 BRINP3 BST1 BTNL8 C10orf90 C12orf56 C15orf62 C17orf75 C19orf25 C1QL2 C1QTNF1 C1S C1orf115 C1orf167 C1orf35 C1orf56 C2CD2L C2CD4C C2orf68 C5orf24 C7 CAAP1 CAB39L CACFD1 CACNA1I CACTIN CADM3 CALCA CALR CAMK2A CAMK2G CANX CAPN1 CAPN15 CAPN2 CARD19 CARHSP1 CARS2 CASP3 CASP6 CASTOR2 CASZ1 CATSPERT CBFA2T2 CC2D1A CCDC166 CCDC183 CCDC200 CCDC30 CCDC50 CCDC69 CCDC74A CCDC88C CCDC9B CCNC CCND1 CCNI CCNL2 CCT3 CCZ1 CCZ1B CD151 CD2 CD247 CD38 CD79B CD93 CDC25A CDC25B CDC34 CDC42BPA CDC42BPG CDC42SE1 CDC42SE2 CDH22 CDHR2 CDK18 CDKN1A CDON CDSN CELF3 CENPL CENPN CEP104 CEP170 CEP95 CFAP119 CFAP157 CFAP251 CFAP97D2 CFHR5 CGN CHCHD4 CHD4 CHGB CHI3L1 CHIT1 CHLSN CHMP1A CHMP6 CHRM3 CHRNB2 CHST3 CIRBP CISH CKAP2 CKS1B CLASRP CLCNKA CLCNKB CLDN11 CLDN5 CLEC18C CLEC3B CLK2 CLPTM1 CLPTM1L CLTB CLTCL1 CNDP2 CNTN2 COG3 COL23A1 COL5A1 COL9A3 COLGALT1 COMMD5 COMP COQ10B COQ6 COQ8A CORO2A CORO7 COX18 CPD CPNE1 CPNE7 CPSF4 CPT1C CR1 CRABP2 CREBRF CROCC CRTC1 CSF2 CSNK1G2 CSNK2A1 CSRP1 CT45A1 CT45A2 CT45A6 CT47A12 CTAGE15 CTAGE8 CTCF CTNNA1 CTSE CXXC5 CXorf58 CYC1 CYFIP1 CYFIP2 CYP26A1 CYSTM1 CYTH3 CYTH4 DAGLB DAP3 DAZAP1 DBI DBNDD1 DCAF5 DCDC2 DCST2 DCTN4 DCXR DDB2 DDHD1 DDRGK1 DDX19A DDX27 DDX51 DDX54 DDX59 DEAF1 DEFB107B DEFB118 DEGS1 DENND1A DENND1B DENND1C DENND3 DENND4B DERA DESI2 DGAT1 DGKD DHPS DHRS11 DHX16 DHX32 DHX37 DISC1 DLGAP2 DLGAP4 DMKN DNA2 DNAH3 DNAH7 DNAJB12 DNAJB6 DNAJC18 DNAJC28 DNAJC4 DOK3 DPF1 DPH6 DPH7 DPP9 DPYS DPYSL3 DROSHA DTX2 DUS1L DUS3L DUSP1 DUX4 DYRK2 DYRK3 DZIP1 E2F1 ECSIT EDARADD EDC4 EEF1D EEF1E1 EFCAB8 EFNA1 EFNA3 EGR1 EHBP1L1 EHD1 EHMT1 EIF1 EIF2B3 EIF2D EIF4E1B EIF4E2 EIF6 ELF3 ELOVL5 EML1 EML2 ENAH ENO4 ENOPH1 ENTPD3 ENTPD6 ENTREP3 EOGT EPHX1 EPPK1 EPRS1 ERCC1 ERCC2 ESRP2 ETF1 ETFA ETHE1 ETNK2 EVL EXOSC10 EXOSC4 EXPH5 EYA2 F11R F12 F2R F8A1 FAABTP FAF2 FAHD2B FAM110A FAM111A FAM13B FAM156A FAM177A1 FAM193B FAM234A FAM25C FAM86B1 FAM86B2 FAM90A10 FAM90A11 FAM90A12 FAM90A22 FAM90A23 FANCA FANCG FARP2 FASTK FAT2 FBLN1 FBLN7 FBXL16 FBXL2 FBXL6 FBXO16 FBXO21 FBXO6 FBXW2 FCGR1A FCGR3A FCHO1 FCHO2 FCRL1 FCRL3 FEZF1 FFAR2 FGF4 FGFR1 FGFRL1 FKBP3 FKBP9 FLAD1 FLII FLNA FLRT2 FLT4 FLVCR1 FLYWCH1 FNIP2 FOXK2 FOXM1 FOXN3 FSAF1 FSCN1 FSTL4 FUBP3 FUS FUZ FXR1 FXYD4 FZR1 G3BP1 GABPB2 GADD45G GAGE1 GAGE12B GAGE12C GAGE12D GAGE12E GAGE12F GAGE12G GAGE12H GAGE12J GAGE13 GAGE2A GAGE2E GALK1 GALNT2 GALNT3 GALNTL5 GAPDHS GAPVD1 GARRE1 GAS6 GATA2 GATAD2B GCN1 GFPT2 GFUS GGA1 GIMAP8 GJC2 GLG1 GLI4 GLMP GLRA1 GLUL GMEB2 GNA15 GNAI2 GNAO1 GNAS GNAT1 GNB5 GOLGA6A GOLGA6B GOLGA6L1 GOLGA6L22 GOLGA6L4 GOLGA8F GOLGA8G GOLGA8J GOLGA8N GOLGA8Q GOLGA8S GON4L GPHRB GPR161 GPR20 GPR35 GPR37L1 GPT GPT2 GRHL3 GRIK2 GRIN1 GRK1 GRK2 GRK7 GRM6 GRSF1 GSDMD GSKIP GSTA3 GSTT2 GSTT2B GTF2I GTF2IRD1 GTF3C1 GTF3C2 GTF3C6 GUK1 H2AC16 H2BC18 H2BC26 H3-4 H3C14 HAPLN2 HARS1 HCN3 HDAC4 HDGF HEATR3 HEBP1 HELZ2 HERC2 HES2 HHEX HIP1R HK1 HK3 HLA-DMA HLA-DMB HLA-E HLX HM13 HMG20B HNRNPU HOMER1 HOMER2 HOXB7 HPN HPS1 HSD17B12 HSF1 HSPA12B HSPA1L HSPD1 HSPG2 HTR3B HTT HYDIN HYOU1 IBA57 IFNAR2 IFT172 IFT38 IFT52 IGF1R IGFN1 IL15 IL17B IL19 IL20RB IL2RB IL4R IL6R ILRUN INAVA INPPL1 INTS3 IQANK1 IQGAP1 IQGAP3 IQSEC2 IRF2BP2 IRS1 IRX1 ISG20 ISM1 ITCH ITGA7 ITGB2 ITGB3BP ITLN1 JADE2 JPH2 JRK KALRN KANK3 KANSL2 KANSL3 KARS1 KAT14 KAT6A KCNB1 KCNIP1 KCNJ10 KCNJ11 KCNK1 KCNN3 KCNQ1 KCNQ2 KDM3B KEAP1 KIAA0040 KIAA0586 KIAA1614 KIF26B KIF3A KIFC2 KLC1 KLC3 KLF5 KLHDC2 KLHDC8A KLHDC9 KLHL11 KLHL15 KLHL22 KLHL26 KMT2C KNL1 KNOP1 KRT80 LAD1 LAIR1 LAMA1 LAMA5 LAMB1 LARP1 LARS1 LARS2 LAT2 LAX1 LDLR LDOC1 LEMD1 LGR6 LHFPL5 LHPP LHX4 LHX9 LILRB3 LIME1 LIMS2 LITAF LLGL2 LMNA LMNB1 LMNB2 LMO1 LMOD1 LONP1 LPA LPCAT3 LPXN LRBA LRP1 LRRC24 LRRC27 LRRC28 LRRC47 LRRC57 LSP1 LTB4R LTC4S LUC7L3 LY6D LY6E LY6K LYSMD1 LZTFL1 MACROH2A1 MAD1L1 MADD MAFF MAK16 MAML1 MAN1B1 MAP2K1 MAP2K3 MAP3K13 MAP3K21 MAP4K1 MAPK8IP3 MAPK9 MAPKAPK2 MARCHF2 MARK2 MATN4 MAU2 MBD1 MCC MCIDAS MCMDC2 MECR MED15 MED16 MEF2D MEI1 MET METTL13 MFNG MFSD11 MFSD12 MGAT4B MICAL1 MICAL3 MID1IP1 MIDN MIER2 MINDY1 MISP3 MIXL1 MLH1 MLPH MMAA MNT MOB3A MOV10L1 MPP2 MRAS MRNIP MROH1 MROH5 MROH6 MROH8 MRPL55 MS4A2 MSRB1 MSTO1 MSX1 MT1F MTA1 MTCL2 MTG1 MTG2 MTMR4 MTSS1 MUC1 MUC2 MUC6 MXD3 MXD4 MYBPC1 MYBPH MYCBP2 MYL6 MYO5A MYO5B MYO7A MYO9A MYO9B MYRF MZT2A NARS1 NAV1 NBL1 NBPF1 NBPF11 NBPF12 NBPF19 NBPF9 NCAPG2 NCAPH2 NCBP3 NCF4 NCKAP5 NCOR2 NDRG1 NDST1 NDST2 NDUFAF1 NDUFS2 NDUFS7 NECAB3 NEK3 NENF NES NFASC NFE2 NFE2L2 NFE2L3 NFIC NFKB2 NGEF NHERF2 NHLH1 NID1 NINL NMT1 NOB1 NOC4L NOL4L NOMO1 NOMO3 NOTCH1 NPC1 NPHS1 NPIPA1 NPIPA5 NPIPB12 NPIPB13 NPIPB15 NPIPB3 NPIPB4 NPIPB5 NPIPB9 NPR1 NPRL3 NR1I3 NRN1L NRXN3 NSD1 NTN1 NTRK1 NUP93 NVL OAZ3 OBSCN OBSL1 OCEL1 ODF1 OGFOD3 OGFRL1 OGG1 OLFM1 OPTN OR10Q1 OR11H4 OR11L1 OR2G6 OR2T7 OR2W3 OR6K6 ORC6 ORM1 OSBPL2 OSBPL9 OSCP1 OTOP2 OXT P2RX3 P4HA2 P4HB PABPC1 PABPC1L PACC1 PAK4 PALLD PANK3 PAPLN PAQR6 PARD6A PARP1 PARP10 PAX9 PAXBP1 PBX1 PC PCBD2 PCDHA7 PCDHAC1 PCDHB3 PCDHGA6 PCK1 PCMTD2 PCNX2 PCSK4 PDCD7 PDCL PDE6A PDE6G PDGFB PDGFRB PDIK1L PDK2 PDPR PDXDC1 PDZK1IP1 PEDS1-UBE2V1 PER3 PEX16 PEX19 PEX39 PFDN2 PFKFB4 PGA3 PGA4 PGA5 PGLYRP3 PHAX PHLDA2 PHLDA3 PHTF1 PIERCE1 PIEZO1 PIGG PIGQ PIGT PIM3 PIN4 PIP5K1C PITX1 PKM PKP3 PLA2G3 PLCG1 PLCXD1 PLD3 PLD5 PLEC PLEK2 PLEKHA6 PLEKHG1 PLEKHG3 PLEKHM1 PLOD1 PLXNA1 PLXNA2 PLXNB1 PNPLA6 POLE POLG2 POLN POLR2J3 POLR3E POLRMT PON1 POTEG POU6F2 PPAN PPARD PPFIA1 PPFIA4 PPIL2 PPP1R14C PPP1R16A PPP1R9B PPP2R3B PRCC PRELID1 PRELID2 PRKCZ PRKRIP1 PRPF8 PRR16 PRR20B PRR20C PRR20D PRR20E PRRC2C PSCA PSEN2 PSMB6 PSMD1 PSMD12 PSMD4 PTBP1 PTDSS2 PTGIR PTGIS PTMA PTOV1 PTP4A3 PTPN6 PTPN7 PTPRE PTPRF PUF60 PXYLP1 PYCR3 QRICH2 R3HCC1 RAB11FIP3 RAB11FIP4 RAB24 RAB25 RAB3A RAB3GAP1 RAB3IP RAB40C RAB5IF RAB6A RABIF RAD21L1 RAD50 RAD9A RALGDS RANBP3 RAP2B RASA4 RASA4B RASD1 RASGRP4 RASSF2 RASSF5 RASSF8 RBL1 RBM22 RBM39 RBM4 RBMS3 RBPJL RC3H1 RCOR3 RDH10 REEP2 REPS1 RETREG3 RFTN2 RFX1 RGS22 RGS3 RHBDD1 RHBDF2 RHBG RHEX RHOD RHOH RILPL1 RIPOR3 RMDN2 RMND5B RNASEL RNF115 RNF128 RNF130 RNF141 RNF187 RNF212 RNF213 RNF220 RNF227 RNF40 RNPEP RNPS1 RORC RPL18A RPS19 RPS2 RPS27L RPS5 RPS6KA1 RPS6KA2 RPS6KC1 RRM2B RSPH14 RSPH6A RTEL1 RTF2 RTL10 RUMY2 RUMY3 RUNDC3B RUSC1 RUVBL2 RXRB RYR3 S100A1 S100A10 S100A16 S100A2 S1PR4 SACK1A SAG SAGE1 SAMD10 SAMD11 SAMD4B SAMHD1 SAR1B SARDH SART1 SBF1 SBNO2 SCAMP3 SCARB1 SCFD1 SCNM1 SCNN1B SCRIB SCTR SCX SDCCAG8 SEC23A SEC31A SEL1L3 SEMA4D SEMA6C SEPTIN2 SEPTIN9 SERGEF SERINC3 SETDB1 SGSH SGTA SH2B1 SH2D3C SH3BP5L SH3PXD2B SH3RF1 SH3TC1 SHARPIN SHE SHISA4 SHISA5 SHKBP1 SHTN1 SIL1 SIM2 SIRT2 SIT1 SLA SLAMF8 SLC12A5 SLC12A6 SLC12A9 SLC15A2 SLC17A9 SLC22A4 SLC22A5 SLC25A16 SLC25A20 SLC25A22 SLC25A30 SLC26A9 SLC27A3 SLC2A11 SLC2A4RG SLC30A5 SLC34A1 SLC35E2B SLC35H1 SLC36A1 SLC37A4 SLC41A1 SLC45A3 SLC4A2 SLC4A9 SLC50A1 SLC52A2 SLC52A3 SLC60A1 SLC66A3 SLC7A9 SLC9A8 SLCO1A2 SLF1 SLURP2 SLX1A SLX1B SLX4 SMARCA4 SMARCC2 SMC4 SMG5 SMG7 SMIM7 SMOX SMYD3 SMYD5 SNAI1 SNAI2 SNAP47 SNRNP25 SNX14 SNX21 SNX29 SNX4 SOCS4 SORBS2 SORBS3 SOX13 SP140L SPATA17 SPATA31C2 SPDYE10 SPDYE2 SPDYE2B SPECC1L SPG7 SPIDR SPIRE1 SPMIP10 SPOUT1 SPRTN SPTAN1 SQSTM1 SRC SRGAP2 SRGAP2B SRGAP2C SRP14 SRP72 SS18L1 SSBP2 SSBP3 ST13 ST3GAL1 ST3GAL3 ST6GALNAC6 STARD3 STARD7 STC2 STING1 STK10 STMN3 STRA6 STXBP2 SUGP1 SUPT3H SURF2 SUSD4 SWT1 SYNE4 SYNJ2 SYNPO SYT1 SYT15 SYT2 SYT8 SYTL1 SYVN1 SZRD1 TAB1 TADA2A TAF2 TAF4 TAGLN2 TAS1R3 TASP1 TATDN1 TATDN3 TBC1D22A TBC1D32 TBC1D3F TBC1D3H TBC1D3K TBC1D4 TBC1D5 TBC1D8 TBC1D9B TBCE TBL1X TBX6 TCAIM TCF23 TCF4 TCF7 TEKT2 TEPSIN TESMIN TEX15 TEX26 TEX35 TFAP2A TGFB1 TGFBI TGM5 THAP4 THBD THBS3 THOC1 THOC3 THSD1 TIFA TIMM29 TIMM44 TIMM50 TLK1 TLX3 TM7SF3 TMEM109 TMEM120B TMEM141 TMEM179B TMEM18 TMEM183A TMEM184A TMEM221 TMEM230 TMEM247 TMEM259 TMEM40 TMEM63A TMEM9 TMIE TMOD4 TNIP1 TNNI1 TNNI2 TNNT2 TNPO2 TOB1 TOLLIP TOMM34 TOP1MT TOR3A TP53 TP53INP2 TPCN1 TPI1 TPM2 TPM3 TPRA1 TPST2 TPTE TRANK1 TRAPPC11 TRAPPC12 TRAPPC9 TRIB1 TRIM11 TRIM16 TRIM3 TRIM36 TRIM41 TRIM52 TRIM58 TRIM65 TRIM73 TRMT61B TRNT1 TSG101 TSHZ1 TSNAX TSPAN14 TSPAN9 TSTD2 TTC24 TTC3 TTLL13 TTYH1 TUBB8 TUFT1 TXLNG TXNDC15 UBAP2 UBE2D2 UBE2Q1 UBTD2 UBXN2B UBXN8 UCKL1 UMODL1 UNKL UQCC1 UQCR10 USHBP1 USP17L11 USP17L13 USP17L15 USP17L17 USP17L18 USP17L19 USP17L20 USP17L21 USP17L22 USP17L23 USP17L24 USP17L25 USP17L26 USP17L29 USP17L30 USP20 USP33 USP34 USP37 USP50 UVSSA VAMP1 VANGL1 VANGL2 VASH2 VAX2 VHL VILL VPS16 VPS36 VPS53 VRK3 VXN WBP2NL WDR26 WDR27 WDR64 WDR72 WDR81 WDR97 WEE1 WNK1 WNT4 WNT5A WNT9A WWC3 WWOX XAGE1A XAGE1B XCL1 YLPM1 YWHAB YWHAZ ZBTB17 ZBTB38 ZBTB44 ZBTB45 ZBTB46 ZC3H11A ZC3H12A ZC3H18 ZC3H3 ZC3H7A ZFAND5 ZFAT ZFP41 ZMYND8 ZNF124 ZNF133 ZNF143 ZNF250 ZNF28 ZNF281 ZNF282 ZNF337 ZNF354A ZNF41 ZNF425 ZNF496 ZNF517 ZNF528 ZNF552 ZNF554 ZNF587 ZNF595 ZNF611 ZNF638 ZNF641 ZNF670 ZNF672 ZNF678 ZNF681 ZNF687 ZNF7 ZNF707 ZNF713 ZNF76 ZNF783 ZNG1E ZNG1F ZNHIT3 ZRANB3 ZSCAN25
